Paper: PMC8786699
Source: Rummagene, which extracts columns of genes from supplementary tables. Genes are given as human symbols even where the study used another organism, and not in the table's order.

Column: CTM2-12-e581-s002.docx-0-Abs
Caption: h. After the incubation period, cells were harvested, marked with V500‐labeled anti‐CD45 mAb (Table **S1**)  Supporting information Table S1. List of antibodies used in multiparametric flow cytometry analyses Table S2. Clinicopathologic characteristics of the cohort used for CD163 immunohistochemistry staining Table S3. Cox regression analyses for CD163 expression as predictor of long‐term clinical outcomes Table S4. Number of differentially expressed genes between macrophage conditions Data file S1. Differentially expressed genes (DEG) among different monocyte‐derived macrophage conditions  Click here for additional data file
Genes (7): CCR7, MRC1, CD163, PDCD1LG2, PTPRC, CD274, CD276
